Gene lists read by software from the paper's tables and supplementary files (Rummagene). Names were converted to human gene symbols, whatever the organism studied; row order is not kept.

Genes (11): ANKDD1B, CLDN23, CRMP1, CWH43, DLGAP2, GAB1, JADE1, KLF10, PRKAG2, PTGDR, TFAP2B
Column: supplemental_data_daskeviciute_hmg-2024-ce-00429_ddaf009.pdf-8-Unnamed_1

Genes (5): GSTO1, RGS22, SFMBT2, SLC38A1, SULF1
Column: supplemental_data_daskeviciute_hmg-2024-ce-00429_ddaf009.pdf-9-Unnamed_1

Genes (8): DYRK1B, LTK, NUDT19, PLXDC1, SALL1, SMOC1, SNURF, ZNF516
Column: supplemental_data_daskeviciute_hmg-2024-ce-00429_ddaf009.pdf-10-Unnamed_1

Genes (9): GAB1, JADE1, RPL39L, SFMBT2, SLC38A1, SLC38A4, SMOC1, ZFP64, ZNF516
Column: supplementary_table_s2_daskeviciute_hmg-2024-ce-00429_ddaf009.xlsx-Mouse_Rat-Regions

Genes (51): ACTL10, ADD2, AGBL3, AGO1, AIFM2, BANK1, CABIN1, CD83, CMTM3, CPXM2, CYB5R2, CYP24A1, DCAF10, DNAJB5, DNMT1, DOCK10, DSCAM, EMILIN2, FAM149A, FAM20A, FGF12, FGF14, FGF8, INSYN2A, ITGBL1, MCCC1, MYH14, N4BP2L1, NUDT12, PCSK9, PIK3R1, PPP2R2C, PRKAG2, PURA, RGMA, SH3BP2, SKIC3, ST8SIA1, TGFBR3, THAP3, THSD7A, TMEM17, TTC39A, ZC3H12C, ZFAT, ZFP64, ZFP90, ZHX3, ZNF396, ZNF714, ZNF730
Column: supplementary_table_s5_daskeviciute_hmg-2024-ce-00429_ddaf009.xlsx-PL-specific_gDMRs-DMR

Paper: PMC11924184
